Paper: PMC12081641
Source: Rummagene, which extracts columns of genes from supplementary tables. Genes are given as human symbols even where the study used another organism, and not in the table's order.

Column: 41598_2025_866_MOESM2_ESM.xlsx-TB_PB_TUMOR_DEG_LMM-NanoString_DSP_data_analysis_DEGs_-_TB_vs_Pushing_Border_Tumor; 41598_2025_866_MOESM2_ESM.xlsx-TB_PB_TME_DEG_LMM-NanoString_DSP_data_analysis_DEGs_-_TB_vs_Pushing_Border_TME; 41598_2025_866_MOESM2_ESM.xlsx-TB_PDC_TUMOR_DEG_LMM-NanoString_DSP_data_analysis_DEGs_-_TB_vs_PDC_Tumor; 41598_2025_866_MOESM2_ESM.xlsx-TB_PDC_TME_DEG_LMM-NanoString_DSP_data_analysis_DEGs_-_TB_vs_PDC_TME; 41598_2025_866_MOESM2_ESM.xlsx-PDC_PB_TUMOR_DEG_LMM-NanoString_DSP_data_analysis_DEGs_-_PDC_vs_Pushing_Border_Tumor; and 1 more
Genes (1175): A2M ABCB1 ABCF1 ABL1 ACSF3 ACTA2 ACTB ACTR3B ACVR1B ACVR2A ACY1 ADA ADAM12 ADGRE5 ADM AFDN AKAP1 AKT1 AKT2 AKT3 ALCAM ALDOA ALDOC ANGPTL4 ANKRD28 ANLN ANP32B ANXA1 APC APH1B API5 APLNR APOC2 APOL6 APP AQP9 AREG ARID1A ARID1B ARID2 ARMH3 ARNT ASL ASNS ASXL1 ATF1 ATF2 ATF3 ATG12 ATG16L1 ATG5 ATG7 ATM ATOX1 ATP11C ATP2A2 ATP5F1D ATP5ME ATR ATRX AURKA AURKB AXIN1 AXIN2 AXL B2M BAD BAG1 BAGE BAIAP3 BAMBI BAP1 BATF BAX BBC3 BBS1 BCAT1 BCL10 BCL2 BCL2A1 BCL2L1 BCL6 BCOR BIRC3 BIRC5 BIRC7 BLVRA BMI1 BMP4 BMP7 BMP8A BNIP3L BRCA1 BRD2 BRD3 BRD4 BRD7 BRIP1 BST2 C1QA C1QB C1QBP C1R C1S C2 C3 C3AR1 C4B C5AR1 CACNA1H CACNA2D1 CACNB3 CACNG4 CAPN2 CARD11 CASP1 CASP10 CASP3 CASP7 CASP8 CBL CBLC CCL11 CCL15 CCL18 CCL2 CCL20 CCL21 CCL24 CCL28 CCL4 CCL5 CCNA2 CCNB1 CCND1 CCND2 CCND3 CCNE1 CCR1 CCR5 CCRL2 CD14 CD163 CD164 CD2 CD200 CD24 CD247 CD274 CD276 CD300A CD33 CD34 CD36 CD37 CD38 CD3D CD3E CD4 CD40 CD44 CD46 CD47 CD48 CD5 CD53 CD55 CD58 CD59 CD6 CD63 CD68 CD69 CD7 CD74 CD79A CD80 CD81 CD83 CD84 CD86 CD8A CD9 CD96 CD99 CDC14B CDC20 CDC25B CDC6 CDH1 CDH11 CDH2 CDH3 CDH5 CDK1 CDK2 CDK4 CDK6 CDKN1A CDKN1B CDKN1C CDKN2A CDKN2B CEACAM1 CEACAM6 CEBPA CEBPB CENPF CEP55 CFB CFD CFI CGAS CHEK1 CHIT1 CHUK CIC CKLF CLCF1 CLEC14A CLEC4A CLEC4E CLEC5A CLEC7A CLU CMKLR1 CMTM4 CMTM6 CNOT2 COL11A1 COL17A1 COL1A1 COL1A2 COL27A1 COL3A1 COL5A1 COL5A2 COL6A3 COLEC12 COMP COX4I1 COX5B COX6A1 COX6B1 COXFA4L2 CPA3 CPSF7 CR1 CRABP2 CREB1 CREB3L1 CREBBP CSF1 CSF1R CSF2 CSF2RB CSF3R CST2 CT45A1 CTLA4 CTNNB1 CTSH CTSL CTSS CTSW CUL1 CX3CL1 CXADR CXCL1 CXCL10 CXCL11 CXCL12 CXCL13 CXCL14 CXCL16 CXCL2 CXCL3 CXCL5 CXCL8 CXCL9 CXCR4 CXXC5 CYBB CYFIP2 CYLD DAB2 DAXX DDB2 DDIT3 DDIT4 DEPTOR DGLUCY DKK1 DKK2 DLL1 DLL4 DMBT1 DNAJC14 DNMT1 DNMT3A DOCK9 DPP4 DSC3 DSP DST DTX3 DTX3L DTX4 DUSP1 DUSP10 DUSP2 DUSP4 DUSP5 DUSP6 DUSP8 E2F1 E2F3 E2F4 ECSIT EDN1 EFNA1 EFNA2 EFNA3 EGFR EGR1 EGR2 EHHADH EIF2AK2 EIF2B4 EIF4EBP1 ELK1 ELMO1 ELOB ENDOG ENG ENO1 ENTPD1 EP300 EPCAM EPHA2 EPM2AIP1 ERBB2 ERCC2 ERCC3 ERCC6 ERO1A ETS1 ETS2 ETV1 ETV4 ETV7 EWSR1 EZH2 F13A1 F2RL1 FADD FANCA FANCF FANCG FANCL FAP FAS FBP1 FBXW7 FCER1G FCGR1A FCGRT FEN1 FGF19 FGF7 FGFR1 FGFR3 FGFR4 FH FLNA FLNB FLNC FLT1 FN1 FOS FOSL1 FOXA1 FOXA2 FOXC1 FOXM1 FPR1 FPR3 FSTL3 FUBP1 FUT4 FUT8 FYN FZD1 FZD4 FZD5 FZD6 FZD7 FZD8 G6PD GABPA GADD45A GADD45B GAS1 GBP1 GBP2 GBP4 GDF15 GIMAP4 GIMAP6 GLI3 GLS GLUD1 GMIP GNA11 GNAQ GNAS GNG12 GNG4 GNLY GOT1 GOT2 GPC4 GPI GPR160 GPSM3 GPT GPX1 GPX4 GRB2 GRB7 GSK3B GTF2H3 GTF3C1 GUSB GZMA GZMB H2AX H3-3A H3-5 H3C10 H3C2 H3C8 HACD2 HAVCR2 HCK HDAC1 HDAC10 HDAC11 HDAC2 HDAC3 HDAC4 HDAC5 HDAC6 HELLS HERC6 HES1 HIF1A HK1 HK2 HLA-A HLA-B HLA-C HLA-DMA HLA-DMB HLA-DOA HLA-DPA1 HLA-DQA1 HLA-DQB1 HLA-DRA HLA-DRB3 HLA-DRB4 HLA-DRB5 HLA-E HLA-F HMGA1 HMGB1 HNF1A HOXA11 HOXA9 HPRT1 HRAS HSP90B1 HSPA1A HSPA2 HSPA6 HSPB1 IBSP ICAM1 ICAM2 ICAM3 ICOSLG ID1 ID2 IDH1 IDH2 IDO1 IER3 IFI16 IFI27 IFI35 IFI6 IFIH1 IFIT2 IFIT3 IFITM1 IFITM2 IFNAR1 IFNAR2 IFNGR1 IFNGR2 IGF1R IGF2R IGFBP3 IGLL1 IHH IKBKB IKBKE IKBKG IL10RA IL13RA1 IL15RA IL17RA IL17RB IL18 IL1B IL1R1 IL1R2 IL1RAP IL1RN IL20RA IL21R IL22RA1 IL23A IL2RA IL2RB IL2RG IL32 IL33 IL3RA IL4R IL6ST IL7R ILF3 INHBA INPP5D IRAK1 IRAK2 IRAK3 IRAK4 IRF2 IRF3 IRF7 IRF8 IRF9 IRS1 ISG15 ITCH ITGA1 ITGA2 ITGA3 ITGA4 ITGA5 ITGA6 ITGAE ITGAL ITGAM ITGAV ITGAX ITGB1 ITGB2 ITGB3 ITGB4 ITGB6 ITGB7 ITGB8 ITK ITPK1 JAG1 JAG2 JAK1 JAK2 JAK3 JAM3 JAML JUN JUNB JUP KDM5C KDM6A KDR KEAP1 KLF4 KLRK1 KMT2C KMT2D KRAS KRT10 KRT14 KRT17 KRT18 KRT19 KRT5 KRT7 KYAT1 L1CAM LAIR1 LAIR2 LAMA3 LAMA5 LAMB3 LAMC2 LAMP1 LCK LCN2 LCOR LCP1 LDHB LEF1 LEFTY1 LFNG LGALS3 LGALS9 LGR5 LIF LILRB1 LILRB2 LILRB3 LILRB4 LOXL2 LRP1 LRP5 LRRC32 LTB LTBP1 LTBR LY6E LY86 LY96 LYN LYZ MAD2L2 MAF MAGEA12 MAML2 MAP2K1 MAP2K2 MAP2K4 MAP2K6 MAP3K1 MAP3K12 MAP3K13 MAP3K14 MAP3K20 MAP3K5 MAP3K7 MAP3K8 MAP4K2 MAPK1 MAPK10 MAPK14 MAPK3 MAPK8 MAPK9 MAPKAPK2 MARCO MAVS MBNL1 MBNL3 MCAM MCAT MCL1 MCM2 MCM4 MCM5 MCM7 MDC1 MDM2 MDM4 ME2 MECOM MED12 MEF2C MELK MEN1 MERTK MET MFGE8 MFNG MGMT MIA MIB1 MICA MICB MIF MKI67 MLH1 MLLT3 MLPH MME MMP1 MMP11 MMP3 MMP7 MMP9 MMRN2 MNAT1 MNX1 MRC1 MRE11 MRM2 MRPL19 MS4A4A MS4A6A MSH2 MSH6 MSR1 MSRB2 MST1R MTF1 MTF2 MTOR MUC1 MUC4 MX1 MXI1 MYB MYBL2 MYC MYD88 NANOG NASP NAT1 NBN NCF4 NCOR1 NCOR2 NDC1 NDC80 NDUFA1 NDUFA11 NDUFA12 NDUFA13 NDUFA2 NDUFA3 NDUFA6 NDUFA7 NDUFB1 NDUFB10 NDUFB11 NDUFB4 NDUFB7 NDUFB8 NDUFS7 NDUFS8 NECTIN1 NECTIN2 NF1 NF2 NFAM1 NFATC2 NFATC3 NFE2L2 NFIL3 NFKB1 NFKB2 NFKBIA NFKBIE NFKBIZ NGFR NID2 NKD1 NKG7 NLRC5 NOD1 NOS3 NOTCH1 NOTCH2 NOTCH3 NOX1 NPM1 NR3C1 NR4A1 NRAS NRDE2 NRP1 NSD1 NSD2 NSD3 NT5E NTHL1 NUMBL NUP107 NUPR1 OAS1 OAS2 OAS3 OASL OAT OAZ1 OLFML2B OLR1 OPN3 OSM P4HA1 P4HA2 PARP12 PARP4 PARP9 PBK PBRM1 PBX1 PBX3 PCK1 PCK2 PCNA PDCD1 PDGFA PDGFB PDGFC PDGFRA PDGFRB PDK1 PDPN PDZK1IP1 PEBP1 PECAM1 PFKFB3 PGM2 PGPEP1 PHF6 PHGDH PIAS4 PIK3CA PIK3CB PIK3CD PIK3R1 PIK3R2 PIK3R5 PIM1 PKM PKMYT1 PKP3 PLA1A PLA2G2A PLA2G4A PLA2G4C PLA2G4F PLAT PLAU PLAUR PLCB4 PLCG2 PLD1 PLK1 PLOD2 PMAIP1 PML PNMA1 POLB POLR1G POLR2A POLR2D POLR2H POU2AF1 PPBP PPL PPP2CB PPP2R1A PPP3CA PPP3CB PPP3R1 PRC1 PRDM1 PRDX5 PRF1 PRKACA PRKACB PRKAR1B PRKAR2A PRKCA PRKCD PRKDC PRKX PRLR PROM1 PRR5 PSAT1 PSEN1 PSMB10 PSMB2 PSMB5 PSMB7 PSMB8 PSMB9 PSMC4 PSMD7 PSPH PTCH1 PTEN PTGER4 PTGS2 PTPN11 PTPRC PTPRR PTTG1 PUM1 PVR PVRIG PYCARD PYCR1 PYCR2 PYCR3 RAB7A RAC1 RAC2 RAC3 RAD21 RAD50 RAD51 RAD51C RAF1 RANBP2 RASA4 RASAL1 RB1 RBL2 RBP4 RBX1 REL RELA RELB REPS1 RFC3 RFC4 RGMB RHOA RHOB RICTOR RIGI RIMKLB RIN1 RIPK1 RIPK2 RIPK3 RNF43 ROBO4 ROCK1 ROR2 RORA RPL23 RPL7A RPS27A RPS6 RPTOR RRAD RRAS2 RRM2 RSAD2 RUNX1 RUNX1T1 RUNX3 RYBP S100A8 S100A9 SAA1 SAMD9 SAMSN1 SBNO2 SDHA SELENOK SELPLG SERINC1 SERINC2 SERINC3 SERINC5 SERPINA1 SERPINB5 SERPING1 SERPINH1 SETD2 SF3A1 SF3B1 SFN SFRP2 SFRP4 SFXN1 SGK1 SGK2 SH2B2 SHC1 SHC2 SIGIRR SIGLEC1 SIN3A SIRPA SIRPB2 SKP2 SLAMF6 SLAMF7 SLC11A1 SLC16A1 SLC16A2 SLC1A5 SLC25A1 SLC2A1 SLC39A6 SLC7A5 SMAD2 SMAD3 SMAD4 SMAD5 SMAP1 SMARCA4 SMARCB1 SMC1A SMC3 SNAI1 SNAI2 SOCS3 SOD1 SOD2 SOS1 SOS2 SOX2 SOX9 SP1 SPANXB1 SPINK1 SPN SPOP SPP1 SPRED1 SPRY1 SPRY2 SPRY4 SREBF1 SRP54 SRSF2 SSX1 SSX4 ST6GAL1 STAG2 STAT1 STAT2 STAT3 STAT4 STAT5B STAT6 STC1 STING1 STK11 STK11IP STMN1 SUV39H2 SYK SYT17 TAB1 TACSTD2 TANK TAP1 TAP2 TAPBP TAPBPL TBC1D10B TBK1 TBL1XR1 TBP TBXAS1 TCF3 TCF7 TDO2 TECR TET2 TFDP1 TFE3 TFEB TFRC TGFB1 TGFB3 TGFBR1 TGFBR2 THBD THBS1 THBS4 THEM4 THY1 TIAM1 TICAM1 TIE1 TIGIT TLK2 TLR2 TLR4 TMEM140 TMEM45B TMPRSS2 TMUB2 TNC TNF TNFAIP3 TNFAIP6 TNFRSF10A TNFRSF10B TNFRSF10D TNFRSF11A TNFRSF11B TNFRSF12A TNFRSF14 TNFRSF1A TNFRSF1B TNFRSF25 TNFSF10 TNFSF12 TNFSF13B TNFSF15 TNFSF4 TOLLIP TOP2A TP53 TPI1 TPM1 TPM4 TPR TRAF1 TRAF2 TRAF3 TRAF6 TRAF7 TREM1 TREM2 TRIM21 TSC1 TSPAN7 TUBB TWF1 TWIST1 TXN2 TXNIP TYK2 TYMP TYMS U2AF1 UBA7 UBB UBC UBE2C UBE2T UQCR10 UQCR11 UQCRQ UTY VCAM1 VCAN VEGFA VEGFB VEGFC VHL VSIR VTCN1 WEE1 WIPF1 WNT10A WNT11 WNT2 WNT2B WNT5A XPA XRCC4 YTHDF2 ZAP70 ZBTB16 ZBTB20 ZC3H12A ZEB1 ZEB2
